Source: Rummagene, which extracts columns of genes from supplementary tables. Genes are given as human symbols even where the study used another organism, and not in the table's order.

Genes (997): APOBEC3B, LIG1, TSHZ1, CD300A, BNIP3, MTHFD1, FSCN1, TAF4B, TNFRSF9, PHTF2, SLC2A3, MYADM, RNF130, ENPP4, NRM, CD55, FAAP24, TIMD4, CHST2, PACSIN1, PHGDH, PLAGL1, IL7R, CDYL2, CD79B, RARA, NEIL3, CRYBG1, POC1A, SELL, PDZD4, MND1, PLK1, MELK, CPAP, POGLUT2, IFNG, N4BP3, SPDL1, RUNX2, KIF2C, ZWINT, PEG10, FOXM1, CENPH, CDKN1C, ZNF276, DUSP4, SPINK2, AGTPBP1, FER, IFITM10, METTL8, TNS3, KLF7, DUSP16, LMNA, ENTPD1, RUMY4, RRAGD, RASGRP2, TPD52, IFIT2, RASGRF2, DBH, EXO1, CD72, FBXL16, RREB1, ZMIZ1, SATB1, SPAG5, TOX, TNFSF14, ZBTB18, PYROXD2, FAM241A, SLC25A35, KRT72, FKBP1A, TMCC3, GRAMD2B, ITGA6, BTBD19, KIR3DL2, MAD2L1, MYB, CD86, TNFSF10, H1-5, FASLG, RGS1, AASS, NAALADL1, CX3CR1, ELAPOR1, CDC6, L1CAM, KRTAP16-1, NFIA, NCAPG2, CENPL, ME1, ASF1B, ID1, KIF7, LYAR, RAB20, BRCA2, ZNF540, WDR76, PCTP, MKI67, HMGN5, CIT, SHMT2, TLE1, ANO10, BTLA, DRC2, MYBL2, PLEK, CDKN2D, KNTC1, PSTPIP2, TNF, ZNRF1, NUDT8, FSD1, DCBLD1, ADCY3, AMZ1, TSC22D2, TYROBP, AIFM2, GNAQ, PLK3, CPNE2, HIVEP1, MYC, ANK3, FBLN5, NUSAP1, NCAM1, LPGAT1, PATJ, ZBTB46, KIR2DL3, IL24, SWAP70, FXYD7, DERL3, DYNC2I2, LGR6, FLOT1, PRR11, WIPF3, ADD3, SLC4A4, PDLIM7, SETD7, AOAH, FNDC9, GPD2, GTSE1, TRAM2, MYO6, CHAF1B, SPINT2, ECT2, SH3BGRL2, SNX24, PRR7, CYB561, GPR160, PLXND1, SLC1A4, LYPD3, BLOC1S1, LAG3, SSBP2, TGFBR3, TIMP1, FAIM2, AXIN2, CDCA2, ZNF367, MGAT5, FOSB, SMIM43, LAIR1, PDCD1, TIAM1, MCM3, STK38, FAM117B, ITGA2, NOL4L, CENPW, SLC12A7, NUF2, CDCA5, CLCF1, ZHX2, LIMA1, DNMT3A, PLPP6, HHAT, MIS18A, RIPK2, KIF20A, CLYBL, TMEM38B, ABCA5, STMN1, ROGDI, PTPRM, TROAP, CTH, CD5, HAVCR2, ARHGAP19, MCUB, OAS1, C1QL1, TP73, LCAT, PITPNM2, TK1, LHFPL6, SGCE, AHNAK, BEND4, SYNGR3, FCMR, ESM1, KIF11, PATL2, GPR137B, ZBTB32, DGKD, SLC29A2, DAPK2, GALNT2, FAM169A, SLC25A4, PDGFA, SPC25, REEP2, ADAM19, RYR1, MTFR2, C17orf107, SPON2, PTGIS, EPHA4, BBS2, NEO1, SLC2A8, FANCD2, EVC2, GATA6, ZNF563, FCGR3B, A2M, POLD1, TENT5A, PRDM1, DENND5A, TCF7L2, SYPL1, E2F8, NINJ2, TSPAN17, CEP55, EXOC6B, CPQ, JAKMIP1, ITGAM, PZP, MACIR, CENPU, FKBP1C, CENPN, ZGRF1, FCGR3A, GCSAM, MAP4K3, GNG4, IL18BP, TMEM106C, HTRA1, PPP1R3B, RHNO1, NUDT1, CAMK2N1, IL12RB2, SPART, LXN, B3GNT7, CENPP, TMED8, NSD2, RAD51, ITGAX, SLCO3A1, MAST4, PLAUR, GNA15, NCKAP5L, PMCH, GINS1, MCM10, SCCPDH, CENPF, ANLN, RHOQ, NCR1, FEN1, HDIP1, BARD1, LYN, ARHGAP12, SERPINI1, BATF, LSR, E2F2, SNX9, EPHA1, TBC1D4, RAB38, C9orf72, NHS, DTL, GPR35, CCR4, JAM3, MCM5, SQLE, CHEK2, CCNE2, SGK3, CXCR5, H2BC4, GEM, CCNF, EZH2, ZNF79, SC5D, FTH1, MT1F, DENND11, MYL6B, CDK5, FAM184A, PLCG2, CENPK, ASPM, ATP8B4, FANCI, NME4, DPEP2, TLE4, INCENP, NTRK1, KLRG1, NDRG2, RFC3, RFX2, NFIL3, KLF16, NBPF1, MYBL1, FADS3, ATP9A, NUDT10, TRIP13, KRT86, DAB2IP, MPP7, MCM8, ARL3, NDC80, CCDC184, MS4A1, H4C3, CCR6, RACGAP1, C3orf18, IL2, HECTD2, SPATS2L, POLR1E, DNAI3, SGPP2, FBXO43, RBPJ, HLA-DMA, IPO4, STAM, TSHZ2, LDLRAP1, CENPE, CTSF, YPEL2, TUBB, TNIP3, GTSF1L, HASPIN, CENPA, AZIN2, PON2, INPP5F, RFC4, YPEL4, WNT10B, SH2D3A, OGG1, WNT11, SAC3D1, CHST12, SEMA4A, CKAP4, UTS2, PKN3, JMJD4, SSH2, SYNM, GFOD1, TYMS, ARHGAP5, CCDC34, NT5DC2, IKZF4, PARPBP, MBP, NAB1, ELL2, CYBRD1, PDLIM1, HJURP, IGFBP3, GLB1L3, KLF2, CIP2A, ETV7, F11R, POLE2, CRIP2, ESCO2, NCF1, DGKH, CDKN3, FDXR, TMEM14C, GLUL, RIPOR2, PTPRK, PALS2, FNIP2, PRRG4, CYSLTR2, CACNA2D2, MYO5B, AMY2B, CLSPN, TPX2, POLQ, SLC27A2, SPRY1, SLC25A23, BEX5, ATN1, ETV3, SLC29A1, ASB2, DIXDC1, PHEX, STAT4, PLEKHG3, PCED1B, AHI1, SKA3, GZMB, SRGAP3, SYNGR1, DNA2, KNL1, BTG2, GGH, FCRL6, LRRN3, ATAD5, NHSL2, KIF20B, ANXA1, P2RY1, MAPK11, WNT7A, TCF19, CLU, MCM7, ST8SIA6, C8orf88, BCL6, CDT1, TXK, KIF4A, AGPAT4, SKA1, ETV1, CD82, FLT1, SNX8, PTPRN2, ZC3H12C, IFI27L1, CFAP210, PKMYT1, TPRG1, NDUFA7, SMC4, INAVA, CFH, ACP5, NCAPH, PRC1, MSI2, REC8, MCM4, CCNI2, FABP5, RAP1GAP2, PDLIM4, CKS1B, P2RY8, SMAGP, ENPP5, BCAT1, SAV1, MAFF, DPP4, CDKN2C, ITGAE, PAM, FAM111B, FBXO5, ITGA5, TEDC2, BCL2A1, SFXN2, POU6F1, PIK3R1, IRGM, ERGIC1, DHFR, MYO7A, PAQR4, CENPQ, TOX2, GSTM1, PDE7B, STAMBP, PHLDA1, CITED4, DET1, NRIP3, RUMY2, USP18, PWP2, STX3, NUGGC, SIPA1L2, KLF3, KIF15, PLK4, BMERB1, CD38, CERS6, RMI2, MXI1, NT5DC3, RAB3GAP1, DSN1, RASGEF1A, TAGLN, APBA2, NEMP2, RNASEH2A, SMIM14, FBXO10, ZNF365, SUOX, PIAS2, SKIL, SKAP2, WHRN, NR3C2, ASTL, TSC22D1, SLC44A1, RIMKLB, CDCA7L, TGFB1, SYNE3, CRIM1, CD80, AFAP1L2, CEP15, LEF1, LRIG1, PSEN2, IFNGR1, TTN, IL5RA, SSX2IP, TNFSF4, KLRF1, SUV39H2, LAYN, RAD51AP1, TES, ZNF711, PTGER2, ADRB1, MYO1E, NR5A2, VCL, YBX3, AURKA, GOLIM4, PLAC8, MINPP1, TMEM63A, NKX3-1, CD40, UAP1L1, ILDR1, HMGB2, RFX7, BRDT, CCR8, STIL, SEMA4C, BUB1B, INPP1, FANCL, FHL1, GINS2, HAVCR1, CLN6, H2BC18, IL10, PON3, BEX2, MB21D2, MFGE8, GKAP1, DNPH1, PXMP2, CCR5, RDH10, FGF9, PHETA1, YES1, ORAI3, ZCCHC14, CXCL13, USP53, ACOT7, ACHE, BRCA1, SGO1, KCNA3, CCDC112, DNMT3B, TAFA1, KCNN4, BAIAP3, NCAPG, CSGALNACT1, RGS4, SOCS2, IRF2BPL, LRRC20, ZBTB10, TMPO, NT5E, TIMELESS, PRKAR1B, CD160, ZNF304, TMEM150A, RUNX3, GPR27, ANKEF1, DOCK9, DHRS3, IER2, SLC16A11, AGFG1, AURKB, CD40LG, CAMK1, IMMP2L, KIFC1, ESPL1, ACP6, PTTG1, DLGAP5, CDC25A, C1orf21, NEK2, S1PR1, BIRC5, FBXO2, NDFIP2, RNF144A, CXCR6, MATK, ICAM2, KLHL2, BUB1, KIR2DL4, PCLAF, ANKRD35, RAD54L, DUSP6, CCR7, CLNK, ERI1, PLPP1, CARD16, PLCL1, AGMAT, ORM2, AUTS2, S100B, APOBEC3C, H2BC21, BCORL1, SIRPG, ZBED2, SECTM1, ADRB2, LIMS1, SVIL, ADAMTS10, FUT8, RAP2B, CCNA2, PTGDR, PXN, ERN1, SOX4, RECQL4, CAMK1D, IFNGR2, RCBTB2, DRC9, LPAR6, POLA2, CCDC141, UST, BACH2, TMEM121, IL13, DSCC1, FIRRM, LMCD1, S1PR5, RIBC2, RFC2, SARDH, CPA5, VDR, UBE2T, TTYH3, NCS1, PIF1, PTGDS, PARK7, ORC1, TMPRSS3, EVC, IGFLR1, E2F1, TIGIT, DNAJC6, HOOK1, NTHL1, CDK1, CEND1, PPP1R13B, ZNF282, PHLDB3, SOCS3, SESN1, RAB11FIP5, MTMR8, UBE2C, ADGRG1, FGFBP2, SH3BP5, VCAM1, FEZ1, TRAIP, FANCG, TUBB4A, KCNK5, DHCR7, GPR183, TTK, CUX1, CD200, SERP2, CDC25C, THAP9, ACSS2, KIF14, ICOS, GADD45B, RADX, COL6A3, TTYH2, ZFP36, HOMER1, HELLS, ANKRD42, TAMALIN, SH2B3, CENPO, CCR1, CHEK1, DKK3, ADARB1, ATAD2, FAM3C, FAM177A1, TNRC6C, PDGFD, FCHO2, SORBS3, WDHD1, TGFBR1, BTNL8, GLDC, ADCY9, MBOAT1, ORC6, BARX2, TKTL1, TIPARP, NAP1L3, RAVER2, CEP152, GFPT2, GADD45G, CHN1, ADGRG5, IL15, SORL1, HSBP1L1, HMMR, AKAP5, PKIG, KIF23, MIDN, DEPDC1, MCM2, SMIM10, LARGE2, CHRNA5, MATCAP1, SHCBP1, DARS2, SAPCD2, BCL9L, IRF5, CDCA8, JAZF1, DUSP8, CTLA4, SH3TC1, KIF18B, CKAP2L, AFMID, E2F7, C1orf162, YEATS4, THEM4, RUMY1, DEPDC1B, FOS, IGFBP4, LTB, GGCT, TMEM53, MID2, WNT1, ALDH3A2, DSE, RASA3, FAM163B, SNAP47, CHAF1A, ZMAT1, PIMREG, ARHGAP11A, GPR132, SMC2, TSPAN5, NIPAL4, SPC24, TNFRSF18, SERPINB6, SLC25A10, RYR2, GDPD5, EGR1, TGFA, CMTM8, NETO2, CAMK2G, RARG, LRATD2, S100PBP, RRM2, TBC1D32, TIAM2, RAB27B, RASSF3, ARHGEF12, CDC20, CD109, ZNF165, GPR25, SLF1, PRR29, BLM, ZNF296, FBP1, PKIA, SHC4, EXOSC9, TOP2A, WDR62, GSAP, RGS13, PELI2, CD200R1, TCF7, C3AR1, MPST, SKA2, COL9A2, SLC39A10, ENC1, PLXDC1, CXCL16, ABCA2, CDCA3, FGR, SGO2, PRKCI, TC2N, TJP3, ADAT2, COPRS, GTSF1, RGS2, TTC24, SH3YL1, CDC45, GALNT3, DIAPH3, BST2, CD70, CD27, PLEKHA8, PTMS, C21orf58, RORA, GALNT1, CCNB2, IL23R, HMOX1, COL6A2, TUBA4B, PDE8A, NTN4, NPDC1, CENPM, TRABD2A, RAB27A, IL12A, SLFN11
Column: NIHMS77082-supplement-Supplementary_Table_2.xlsx-Sheet1-Unnamed_1
Caption: only eight genes showed significantly different expression between PD-1N and PD-1- TILs (Fig. 2b, **Supplementary Table 2**)

Genes (1006): SUV39H2, SORBS3, IGFBP3, NUDT10, PTGDS, ROGDI, SH2D3A, MKI67, NTRK1, JMJD4, INPP5F, BCAT1, MCUB, LIMA1, TUBB, APBA2, RAB3GAP1, ATP9A, TES, RIPK2, DPP4, NTHL1, POLE2, HMOX1, LXN, SQLE, SSX2IP, ANO10, ARHGAP11A, USP53, SLC25A10, TMPRSS3, CD200, PLAUR, MXI1, NBL1, SECTM1, RGS1, MYADM, GCSAM, RGS13, BBS2, NEBL, CKAP2L, FBP1, SMIM43, RUNX2, PON2, SMIM10, HASPIN, CDKN3, DYNC2I2, MYC, FUT8, NEK2, PDLIM4, HSBP1L1, CLU, SMIM14, UHRF1, ARHGAP11B, BEND4, CDC6, GPR183, PZP, RIPOR2, CENPL, NME4, BLOC1S1, CHN1, DET1, TNFSF14, S1PR5, PIK3R1, PLAGL1, RAD51, HMGB2, RACGAP1, ZNF304, RASA3, CDCA3, H3C3, IRGM, MCM4, PPP1R3B, ARL3, TCF19, ZNF296, FLOT1, TLE4, NUF2, AOAH, OGG1, TRABD2A, MINPP1, LGR6, COPRS, ZNF367, UTS2, L1CAM, LRRN3, MID2, TYROBP, CEP152, KLHL2, ADRB1, FOSB, SERPINI1, FAM177A1, H2BC18, PRRG4, ILDR1, ZWINT, KRTAP16-1, ZNF711, CCDC112, DIXDC1, RORA, RAB27B, CLCF1, DNMT3A, IFNGR1, GTSF1L, NKX3-1, CD80, NEMP2, IMMP2L, LPGAT1, LRRC20, TKTL1, SKA3, FBXO43, PDE8A, HJURP, SCX, SH3TC1, NSD2, CD160, GALNT1, RARG, CDCA7L, LRATD2, ZCCHC14, CHAF1B, SKIL, SORL1, FHL1, CCR7, ST8SIA6, NAP1L3, PWP2, RADX, MAPK11, ICAM2, EVC2, NEO1, FEN1, TSC22D1, AKAP5, TMPO, LYAR, SLC25A4, SCCPDH, N4BP3, SSH2, SMC4, IFIT2, ITGA5, TAMALIN, SOX4, TSC22D2, PSEN2, CHRNA5, CENPA, CEP55, TMEM53, ZGRF1, CIP2A, CDT1, CCDC184, PCLAF, CLYBL, KIF20B, PKIG, KCNA3, PHGDH, CDC45, LSR, DAPK2, TBC1D4, NEIL3, TNIP3, MTMR8, IL23R, TAFA1, SKA1, GFOD1, STIL, RMI2, WNT1, ENC1, CENPQ, CD300A, NFIL3, YEATS4, SPINT2, PON3, WDHD1, IL12A, MYO1E, PLK3, PRKAR1B, ERN1, GADD45B, SLC27A2, TOX2, BEX2, TNFRSF18, LHFPL6, FNIP2, GGH, CD38, ZNF276, PSTPIP2, MATCAP1, CENPK, GINS2, DGKD, CHST2, RHNO1, STAM, RRM2, PLK1, TTN, KLF3, SLC16A11, TMEM106C, ZC3H12C, POLD1, CARD16, CYBRD1, PACSIN1, CCR1, TMEM63A, RNF144A, IER2, CENPH, PLPP6, FCGR3A, CDC25C, BEX5, MIDN, SMC2, MYO5B, PXN, ATN1, H2AC18, RFC2, UBE2T, MT1F, GLDC, COL6A2, FAIM2, SOCS3, H1-5, COL6A3, TIMD4, BNIP3, FAM111B, FLT1, TNRC6C, UBE2C, APOBEC3C, PKMYT1, PEG10, CYSLTR2, GEM, RRAGD, BRCA2, MPP7, HELLS, CD82, TIAM2, DEPDC1, TMED8, TIGIT, TGFBR1, GPD2, KIF15, IL10, IGFBP4, SPART, CDKN2C, PRR11, TPX2, SRGAP3, ZBTB32, RASGEF1A, SELL, CENPW, ALDH3A2, MIS18A, GOLIM4, ZFP36, VCAM1, CD55, PLCL1, NIPAL4, H2BC21, TOX, TSHZ1, TNFRSF9, KIR3DL2, SPATS2L, ADCY9, RUMY1, DNAI3, NETO2, TCF7L2, AUTS2, YES1, IL5RA, FAM241A, CDC25A, PIAS2, CPA5, AGMAT, CTSF, GALNT2, MYBL2, TMEM38B, CCR5, CHEK1, ADCY3, GDPD5, MYO6, SARDH, HOMER1, ATAD2, CCR4, GKAP1, RAB27A, PHEX, EPHA1, MAP4K3, IL18BP, CRIM1, UST, KIF18B, CAMK1, RFC3, CD86, DSE, RIMKLB, IL7R, GZMB, CD109, EPHA4, PDE7B, POU6F1, SESN1, TNF, E2F2, TBC1D32, NT5E, EGR1, SIRPG, ACOT7, NT5DC3, ERI1, H2AC14, RAVER2, ME1, AMY2B, RAD51AP1, RAP1GAP2, MBOAT1, HMMR, FOS, NCAPH, KLF7, TNS3, ADARB1, CAMK1D, S1PR1, PDCD1, CENPO, C21orf58, ZMAT1, CDCA5, LTB, SGO1, MYB, PLCG2, ADD3, PHTF2, BRDT, MCM5, DUSP8, FXYD7, NCF1, RNASEH2A, BRCA1, RAP2B, PRDM1, PLEKHA8, IFI27L1, LMNA, APOBEC3B, WHRN, FBLN5, ABCA5, TUBA4B, BIRC5, SH3BP5, TSPAN17, H3C2, SNX8, NHS, NFIA, SGK3, CXCR6, HTRA1, KIF7, MFGE8, GPR35, LAG3, EZH2, SAV1, RUNX3, KRT72, GGCT, JAM3, FANCL, CDC20, SLC2A3, TIMP1, DRC2, FADS3, C1QL1, LEF1, SAPCD2, ANK3, PTGDR, SYNM, AURKA, POGLUT2, CCNA2, SLC1A4, ASTL, SLFN11, RNF130, DBH, ADGRG1, TTYH2, IL13, BCL2A1, CUX1, FSD1, CCNE2, TIPARP, MS4A1, ARHGAP5, DIAPH3, ADAM19, SIPA1L2, DLGAP5, DTL, RCBTB2, C1orf162, AGFG1, RFX2, SLCO3A1, ETV1, KIF20A, E2F1, LAIR1, PHLDB3, ZNF165, IFNGR2, FANCD2, H2AC19, PRKCI, EXOSC9, DUSP6, TNFSF4, RBPJ, E2F8, FGFBP2, INCENP, CEP15, ARHGEF12, ASB2, AHI1, CRIP2, SH3BGRL2, CENPM, FAAP24, KNTC1, CTLA4, SNAP47, DCBLD1, YPEL2, KRT86, GLB1L3, LYN, B3GNT7, NCS1, FEZ1, PCTP, TRAM2, ACP6, BARD1, SMAGP, ITGAE, SWAP70, CCNB2, DSN1, CLSPN, GALNT3, SGPP2, DNA2, FCGR3B, CEND1, ASF1B, DKK3, BTBD19, ITGAM, TTC24, DHRS3, SATB1, KLRF1, CYB561, HDIP1, CAMK2N1, CCDC141, DNAJC6, S100PBP, ATP8B4, ITGA2, CXCL16, WDR76, GFPT2, POLA2, DAB2IP, GNAQ, SLF1, SGCE, ABCA2, STK38, CCR6, LYPD3, SETD7, DARS2, MGAT5, ZNF282, GPR25, IL12RB2, CD79B, MELK, SLC2A8, ADRB2, PTGER2, SLC29A1, CCNF, USP18, VCL, AXIN2, CD40LG, DOCK9, RARA, ZMIZ1, FNDC9, HMGN5, NINJ2, RDH10, FGR, E2F7, BTG2, ENTPD1, NR5A2, C3AR1, INPP1, RREB1, S100B, SOCS2, PDZD4, C9orf72, TEDC2, SPDL1, FBXL16, ENPP4, PMCH, KIF23, AHNAK, DENND11, YBX3, SVIL, TAGLN, FABP5, SNX24, DHCR7, C17orf107, RASSF3, CHST12, PCED1B, DEPDC1B, LAYN, NRM, HIVEP1, FBXO5, PIF1, KLF2, NDRG2, NOL4L, TOP2A, SEMA4A, RAD54L, CLNK, NBPF1, ACP5, TGFB1, CXCR5, SLC12A7, CENPE, CENPU, SKAP2, SLC29A2, CHAF1A, BTLA, PKIA, MPST, REEP2, ANKRD35, NAALADL1, PHETA1, PLXDC1, SEMA4C, ZBED2, CDCA8, CDK5, PKN3, ETV7, CHEK2, P2RY8, P2RY1, FAM3C, PHLDA1, SKA2, NCR1, HHAT, CKS1B, PLXND1, GRAMD2B, KIFC1, PLEKHG3, SHC4, SPINK2, DSCC1, SH2B3, ECT2, ASPM, ZBTB18, MTHFD1, FGF9, SPRY1, GNA15, BUB1B, AURKB, SLC4A4, BCORL1, RYR1, HOOK1, PYROXD2, CITED4, KIF14, F11R, CPQ, RAB11FIP5, ZNF365, SHMT2, NUGGC, SH3YL1, BST2, TK1, FCRL6, ORC1, NT5DC2, SPC25, NDFIP2, CTH, NHSL2, MCM10, RECQL4, HLA-DMA, SPC24, IL15, AGTPBP1, SSBP2, TUBB4A, TAF4B, NUDT1, MBP, CCR8, BTNL8, IFITM10, TPRG1, RGS4, KCNN4, NUSAP1, NDUFA7, LIG1, CD70, PITPNM2, TC2N, POLQ, PAM, SLC44A1, PARPBP, AASS, TMEM150A, CD72, ITGAX, BATF, SFXN2, CCL23, KCNK5, PTPRM, ENPP5, RAB38, IL2, ESCO2, CFAP210, ESM1, KIF2C, REC8, CMTM8, ADGRG5, STX3, CKAP4, SPAG5, RAB20, LIMS1, CPAP, ELL2, ZNRF1, IL24, MCM8, SUOX, ANLN, RASGRF2, MYO7A, BMERB1, SPON2, CCL3, PLPP1, NRIP3, GLUL, RASGRP2, RUMY4, FANCI, TGFBR3, LPAR6, FKBP1C, ORAI3, BACH2, DHFR, TYMS, CX3CR1, PATL2, ZNF79, ADAMTS10, MSI2, DRC9, DGKH, ANKEF1, PXMP2, CDKN2D, ZNF540, SC5D, IRF5, WNT11, GSAP, OAS1, TSHZ2, YPEL4, CD5, VDR, FAM169A, SLC39A10, COL9A2, ARHGAP12, SYNE3, TMEM14C, SYNGR1, GPR132, CCNI2, TIMELESS, GSTM1, UAP1L1, FCMR, SLC25A23, STAMBP, ADAT2, PARK7, PLAC8, RFC4, FIRRM, FCHO2, GPR160, CXCL13, BCL9L, RIBC2, GPR137B, WNT7A, SERPINB6, BLM, IGFLR1, ARHGAP19, TENT5A, ORM2, GTSE1, MCM2, CERS6, FAM163B, NAB1, DNMT3B, ID1, PRR7, LARGE2, LRIG1, LDLRAP1, KLF16, SGO2, RFX7, TCF7, METTL8, MAST4, EXOC6B, CENPF, GADD45G, TGFA, FASLG, TSPAN5, KNL1, CIT, MAFF, SLC25A35, PLEK, CENPP, RGS2, ATAD5, NUDT8, IRF2BPL, TNFSF10, DPEP2, C8orf88, ACHE, C3orf18, SHCBP1, MACIR, NCAPG2, NDC80, PDGFA, MYL6B, TROAP, IPO4, GNG4, A2M, CDK1, ORC6, ACSS2, PLK4, ICOS, INAVA, CD200R1, HECTD2, MB21D2, TMEM121, CCDC34, CENPN, BUB1, PELI2, ZBTB46, CLN6, TTK, IKZF4, NPDC1, ESPL1, FAM117B, FDXR, CSGALNACT1, PTPRN2, JAKMIP1, PRC1, STAT4, TIAM1, ITGA6, PPP1R13B, EXO1, GTSF1, JAZF1, ZNF563, TRIP13, BCL6, CPNE2, TP73, KIR2DL4, PTTG1, MND1, RYR2, WIPF3, MAD2L1, POLR1E, C1orf21, DERL3, FAM184A, AFAP1L2, PAQR4, PDLIM7, PATJ, HAVCR2, HAVCR1, WDR62, PDGFD, FBXO2, SYNGR3, PRR29, LCAT, ANKRD42, BAIAP3, TJP3, TRAIP, FSCN1, GATA6, NR3C2, DUSP4, AMZ1, RHOQ, WNT10B, TLE1, DNPH1, MCM7, CD40, CACNA2D2, AFMID, DUSP16, AIFM2, NCAPG, KIR2DL3, ELAPOR1, FOXM1, PTPRK, GPR27, AGPAT4, DENND5A, NCKAP5L, SNX9, KIF11, KIF4A, TXK, NTN4, FTH1, MTFR2, THEM4, TTYH3, KLRG1, CFH, PIMREG, MATK, TPD52, ANXA1, IFNG, NCAM1, EVC, FBXO10, PTGIS, THAP9, PDLIM1, MYBL1, SERP2, MCM3, SYPL1, ERGIC1, TMCC3, ETV3, CDCA2, PTMS, GINS1, CD27, LMCD1, BARX2, ZHX2, CAMK2G, CDKN1C, FKBP1A, SAC3D1, FER, POC1A, RUMY2, FANCG, CDYL2, H4C3, ZBTB10, H2AC8, STMN1
Column: NIHMS77082-supplement-Supplementary_Table_2.xlsx-Sheet1-Unnamed_2
Caption: only eight genes showed significantly different expression between PD-1N and PD-1- TILs (Fig. 2b, **Supplementary Table 2**)

Paper: PMC6110381
